Paper: PMC5342555
Source: Rummagene, which extracts columns of genes from supplementary tables. Genes are given as human symbols even where the study used another organism, and not in the table's order.

Column: oncotarget-07-70323-s002.docx-0-Gene_names
Caption: H/L ratio = 2.1, average and H4 (HIST1H4A; log10 H/L ratio = 2.1, average; **Supplementary Figure S4**)
Genes (79): ABCF2 AHCY ALDOA ALYREF ARL1 ATP5F1A CAD CALM1 CCDC88C CD9 CFL1 CFLAR CLTC DYNC1H1 EEF1A1 EEF1G EEF2 EIF5A ENO1 FRS3 GDI1 H1-4 H1-5 H2BC13 H2BC3 H3C1 H4C1 HAL HCFC1 HMGB1 HMGB2 HNRNPC HSPA1A HSPA5 HSPB1 HSPH1 LMNA LMNB1 MYH9 NQO1 NUCLEOLIN OGT PPIA PRDX1 PRDX2 PRKDC PTGES3 PTK6 REEP5 RPL10A RPL17 RPL23 RPL23A RPL26 RPL28 RPL30 RPL37A RPL7A RPS13 RPS18 RPS23 RPS3 RPSA RRP15 SAR1B SETD1A SLC3A2 SMG5 SNRNP200 SPIC SRP14 TMSB10 TOR1A TPI1 TRIP11 TSFM TXN XRCC6 YWHAZ
